Paper: PMC12604462
Gene lists read by software from the paper's tables and supplementary files (Rummagene). Names were converted to human gene symbols, whatever the organism studied; row order is not kept.

Column: JOR-43-2188.nxml-Table_1-Male_load
Genes (17): SPON1, KIF23, IL33R, RSPO1, ALK, MASP1, CAPN3, DSG2, NPS, NEK2, IL2RA, APLN, MANEAL, RASL12, COL21A1, NALCN, PENK

Column: JOR-43-2188.nxml-Table_1-Unnamed_3
Genes (18): GBP4, MYOC, SOSTDC1, PRELP, NALCN, ADAMTSL3, MAMDC2, CYTL1, CCDC3, OLFM3, CDO1, COL21A1, BARHL1, IL33R, GALNT15, ANGPTL7, NOVA1, CADM4

Column: JOR-43-2188.nxml-Table_2-Unnamed_0
Genes (14): TGFB1, COL1A2, TIMP1, LOX, COL1A1, ACTA2, IL1B, MMP2, COL3A1, MMP13, TIMP3, PTGS2, MMP1, MMP10

Column: JOR-43-2188.nxml-Table_3-Unnamed_0
Genes (10): STC2, GPER1, RBBP8, IGFBP4, SIAH2, TPD52L1, ESR1, ADCY9, SERPINE1, EPHA4

Column: JOR-43-2188.nxml-Table_8-Male_load
Genes (13): ESR1, PTEN, VEGFA, ERBB2, IL1B, CSF2, TGFB1, AGT, TNF, IGF1, GUCY1B1, PEAR1, AR

Column: JOR-43-2188.nxml-Table_8-Unnamed_4
Genes (13): FAM3C, BRMS1, GNB2, LAMA4, NR1I3, ARID1A, SORL1, TGFB1, CDCA8, TNF, AR, PLAU, UBE3D

Column: JOR-43-2188-s001.docx-2-Gene_Symbol
Genes (196): SPEF1, ANGPT1, CYP27A1, MBNL1, MBOAT1, ADAM12, TEAD4, MYO1B, CALHM5, PFN2, LARP6, MAB21L2, CDO1, NFATC4, STEAP3, DUSP4, LCLAT1, TPMT, MAP3K5, VEGFD, MMD, NTN1, ADAM10, ANK3, CSAD, MARCKSL1, ARHGAP27, AMPH, SHLD2, ST8SIA4, CSDC2, MCAM, CHD3, NID1, IGF1, ESR1, NALCN, DPY19L2, SH3PXD2B, CMKLR1, GCNT2, LOXL1, TGFBI, HGF, PTGFR, S1PR1, PENK, MYOC, HYCC1, MANEAL, IL33R, MMP2, PCCB, CALD1, SPON1, MINDY1, SEMA3F, DSE, TMEM132A, RBPMS, CKAP2L, MEOX2, SLC1A6, AHR, NPS, LAMB1, GEM, IL1A, ENAH, CXCR5, GRAMD2A, PLXND1, NXT2, COL5A3, PROS1, HYAL1, CNTN1, EXT1, TINAGL1, FRMD4B, PLAU, ADORA2B, METRNL, NOTCH3, ATP8B1, PTK7, PODN, C1orf54, EPHX1, HP, OLFM3, GAB3, GALNT15, ADGRG2, NTMT2, BARHL1, UVRAG, ANGPTL5, MAOA, SRPX, LGALS1, CNKSR2, GUCY1B1, COPRS, GUCY1A1, HMOX1, S1PR3, B3GNT2, CCDC3, UACA, SH3TC2, TCAP, MAB21L1, NOVA1, FOXP2, ANGPTL7, COL4A1, CPXM2, SOSTDC1, PTN, APLN, CDH19, SPNS2, ALK, ADIPOQ, IL2RA, SPARCL1, LIMCH1, AKR1B10, GNG11, MME, COL21A1, ANKH, PDGFRB, SOD3, DSG2, EFEMP1, C1QTNF1, DNAJC6, ELAPOR2, STARD8, TLCD4, TSC22D3, MYO1D, HYKK, ARAP3, MAMDC2, PECAM1, FBXL7, TARS3, NIM1K, ZBTB7C, CXCL5, ADAMTSL3, TTC39C, BPGM, ATP8A1, LUZP1, ADAMTS7, KIF23, FGF9, NEK2, DOCK8, SH3BGRL3, PRELP, PLSCR4, IL31RA, COL4A2, GLIS1, SHISA2, TCF7L2, ITGA7, GPR158, PROK2, PIK3IP1, CD74, NDP, TBX4, ATL1, LZTS1, RAB3IP, PDLIM1, CAPN3, APCDD1, KIF14, CALCRL, PALLD, NYAP2, MASP1, POSTN, ATP2B1, ZNF704, JAM3, PRC1, NR2F2, LRRC1

Column: JOR-43-2188-s001.docx-3-Gene_Symbol
Genes (7): H2AJ, FXYD1, TRIM47, CYTL1, MRPS33, GBP4, PLEKHB2

Column: JOR-43-2188-s001.docx-4-Gene_Symbol
Genes (81): NOVA1, SH3BGRL3, ISLR, DNAJC6, IL11RA, PLEKHB2, CCDC88A, CRISPLD1, TRIM47, PFN2, MDGA1, CPXM2, MYOC, NTN1, S1PR1, GRAMD2A, ST6GALNAC6, BPGM, HGF, PROSER2, TCF7L2, AHR, FLOT1, GCDH, KANK1, GPCPD1, GJA1, MYO1D, SOSTDC1, NET1, IL33R, GALNT15, TSC22D3, GBP4, S100A4, MBNL1, ADAMTS12, FRMD4B, COL5A3, NPR2, PICALM, PRELP, MGST3, TTC39C, MAMDC2, BARHL1, MAB21L2, ANGPTL7, MYO1B, PLAU, TMEM119, CCDC3, HTRA4, MAB21L1, H2AJ, ITGB5, MRAS, FRZB, SOD3, ANKH, TXNDC15, AASDHPPT, PODN, OLFM3, PRXL2A, TBX4, CYP27A1, DBNDD2, LIMCH1, PLSCR4, LCLAT1, CYTL1, RAB3IP, RETREG1, FZD9, CA5B, CDO1, SLC25A37, RAB11FIP4, COPRS, METRNL

Column: JOR-43-2188-s001.docx-5-Gene_Symbol
Genes (27): FRRS1, KIF23, GRAMD2A, PLEKHB2, FRZB, RSPO1, NALCN, MARCKS, MAMDC2, PRELP, OPTC, BARHL1, TRIM5, AKR1B10, RAB8B, PODN, MYOC, CCDC3, GPR158, PRXL2A, CLEC4D, IL2RA, GLIS1, METRNL, HGF, IL33R, LIMCH1

Column: JOR-43-2188-s001.docx-11-Gene
Genes (13): TIMP1, TGFB1, MMP2, IL1B, TIMP3, MMP13, COL1A2, PTGS2, LOX, COL3A1, MMP10, ACTA1, COL1A1
